Paper: PMC7364717 (part 2 of 3)
Source: Rummagene, which extracts columns of genes from supplementary tables. Genes are given as human symbols even where the study used another organism, and not in the table's order.

Column: ao0c01865_si_002.xlsx-Table_S1-Unnamed_28
Caption: ao0c01865_si_002.xlsx
Genes (169): ABCB8, ACKR4, ADAM2, ADAM28, ADCYAP1R1, ADRA1A, AFDN, AIM2, APOL2, APOL3, ARHGAP25, ATF3, ATRIP, ATXN3, B3GALNT1, BCL2L14, BLZF1, BMPR2, C3AR1, CA4, CACNA1A, CBR3, CCL13, CCL8, CD69, CEACAM1, CELA2A, CEP290, CFB, CH25H, CIITA, CITED2, CREM, CSF1, CXCL10, CXCL11, CXCL9, CYP2J2, DACH1, DGKG, DKK2, DOP1A, EDNRA, EGF, EIF3F, ETV7, F2RL1, FAS, FBXO4, FERMT2, FGFR1, FHL5, FSHB, FZD5, GAS1, GBP1, GCA, GCH1, GMPR, GPR39, GRAMD2B, GYS2, HAS2, HERC5, HLA-DRA, ICAM1, IDO1, IFI44, IFI44L, IFIH1, IFIT1, IFIT2, IFIT3, IL1RN, IL33, IRF1, IRS2, ISG20, JAK2, JAK3, KLF4, KPLCE, LAMP3, LCP2, LGALS13, LGSN, LIFR, LMO2, MAN1A1, MARCHF1, MARCKSL1, MCL1, MCUB, MEP1B, MSRB1, MYEF2, NDUFC2-KCTD14, NKX2-2, NUPR1, OAS1, OASL, PACRG, PARP8, PAX3, PCDH7, PDCD1LG2, PDGFRL, PDK3, PDZRN3, PELI2, PLA1A, PLCH1, PLEKHA4, PLSCR4, PML, PPP1R3A, PRG4, PYGO1, RADX, RAG2, RASGRP3, RIGI, RIPK2, RNF24, RORB, RSAD2, RTN1, RTP4, SAMHD1, SECTM1, SERPING1, SGCB, SH2D1A, SIDT1, SIX1, SLC15A3, SLC1A2, SLC29A2, SLCO4C1, SMR3A, SOCS1, SOS1, SPTBN1, STAT1, STAT2, STX11, SUV39H2, TAC1, TAP2, TBX3, TCF4, THEMIS2, THPO, TLR3, TNFSF10, TOP1, TRAFD1, TRIM15, TRIM3, TRIM58, UBD, USH2A, USP18, VEGFC, WARS1, WIPF1, ZBTB14, ZNF254, ZNF804A

Column: ao0c01865_si_002.xlsx-Table_S1-Unnamed_29
Caption: ao0c01865_si_002.xlsx
Genes (167): ACSL5, ADAR, AIM2, ANGPTL1, APOBEC3F, APOBEC3G, APOL1, APOL2, APOL3, APOL6, BATF2, BST2, BTN3A1, BTN3A3, C1R, C1S, C3AR1, C4orf33, CAMK2D, CASP1, CD274, CEACAM1, CFH, CMPK2, CMTR1, CXCL1, CXCL10, CXCL11, CYP2J2, DDX60, DDX60L, DHX58, DTX3L, EDN1, EIF2AK2, EPSTI1, GBP2, GBP3, GBP4, GBP5, GCA, GIMAP2, GMPR, HDX, HELZ2, HERC5, HERC6, HFE, HK2, HLA-C, IDO1, IFI16, IFI27, IFI30, IFI35, IFI44, IFI44L, IFI6, IFIH1, IFIT1, IFIT2, IFIT3, IFIT5, IFITM1, IFITM3, IL15RA, IL6, IL7, IRF1, IRF2, IRF9, ISG15, ISG20, LAMP3, LAP3, LGALS3BP, LGALS9B, LGALS9C, LY6E, MAP2, MLKL, MMP13, MOV10, MX1, MX2, MYD88, N4BP1, NDUFC2-KCTD14, NLRC5, NMI, NPPC, NT5C3A, NUB1, OAS1, OAS2, OAS3, OASL, OGFR, OPTN, PABIR3, PARP10, PARP12, PARP14, PARP9, PDCD1LG2, PDGFRL, PDZD2, PHF11, PLAAT2, PLAAT4, PLSCR1, PML, PMP22, PNPT1, PPM1K, PRKD2, PSMB8, PSMB9, PSME2, RASGRP3, RICTOR, RIGI, RND3, RNF19B, RNF213, RSAD2, RTP4, RXFP1, SAMD9, SAMD9L, SAMHD1, SEMA3A, SHFL, SLC15A3, SLC25A28, SLFN5, SP100, SP140L, STAT1, STAT2, TAP1, TAP2, TDRD7, TENT5A, THEMIS2, TLR3, TMEM140, TMEM62, TNFSF10, TNFSF13B, TRANK1, TRIM14, TRIM21, TRIM22, TRIM38, TRIM5, TRIM6-TRIM34, TTC39B, UBA7, UBE2L6, UNC93B1, USP18, WARS1, XAF1, XRN1, ZCCHC2, ZNFX1

Column: ao0c01865_si_002.xlsx-Table_S1-Unnamed_30
Caption: ao0c01865_si_002.xlsx
Genes (108): AGBL4, AKR1D1, ANG, APOL4, ARPC5, ART3, ATP13A5, BLK, BST2, CCDC18, CD200R1, CD244, CELA2A, CNDP1, CNGA2, CNMD, CTSF, CUEDC1, CXCL10, DDX11, DDX60, DHX58, DMTF1, DTX3L, EIF2AK2, ERAP1, FASTKD3, FHDC1, FOXD2, GBP2, GBP3, GBP6, GBP7, GPR50, HOMER2, IFI27, IFI35, IFI44, IFIH1, IFIT1, IFIT3, IFITM3, IQUB, IRF7, IRF9, IRGM, ISG15, KLK1, LGALS3BP, LGALS9B, LYZL4, MAST4, MEIOB, MNDA, MX1, MX2, NMI, OAS1, OAS2, OASL, OPRK1, OR52A5, OSGEP, OTC, PARP12, PARP14, PARP9, PHF11, PHOX2B, POU6F2, PSMB8, PYHIN1, RCSD1, RFFL, RIGI, RNF213, RSAD2, RTP4, SAMD9L, SATB1, SERPINB5, SF3B5, SIX4, SLC22A3, SLC30A8, STAT1, STAT2, TAPBP, TFAP2C, THEM5, TLR3, TMEM225, TMEM239, TREX2, TRHDE, TRIM21, TRIM25, TRIM5, TRIM6-TRIM34, TRMT1L, TTR, UBA7, UCHL3, USP18, XAF1, ZBP1, ZC3HAV1, ZNF771

Column: ao0c01865_si_002.xlsx-Table_S1-Unnamed_31
Caption: ao0c01865_si_002.xlsx
Genes (159): ABTB2, ADAR, APOL2, APOL6, B2M, BATF2, BLZF1, BST2, BTN3A1, BTN3A2, C1R, C1S, CASP4, CASP7, CASP8, CCL20, CD274, CD68, CDCP2, CEACAM1, CFB, CMPK2, CMTR1, CSF1, CXCL1, CXCL10, DDX60, DDX60L, DNPEP, DTX3L, EIF2AK2, EPSTI1, ERAP1, ERAP2, FBXO6, FMN1, GBP2, GNB4, GPR158, GSDMB, HCAR2, HCAR3, HELZ2, HERC5, HERC6, HFE, HLA-C, ICAM1, IFI27, IFI35, IFI44, IFI44L, IFI6, IFIH1, IFIT1, IFIT2, IFIT3, IFIT5, IFITM1, IFITM2, IFITM3, IRF1, IRF9, ISG15, KRT6B, KRTAP9-1, LAMP3, LAP3, LCN1, LGALS3BP, LNPEP, LPAR4, MAGEL2, MASTL, MLKL, MOV10, MT1G, MT2A, MTNR1A, MUC13, MX1, MYD88, NAPA, NCOA7, NMI, NPPC, OAS1, OAS2, OAS3, OASL, OGFR, OR7D4, OSMR, PARP10, PARP12, PARP14, PARP9, PHF11, PIK3AP1, PLAAT4, PLAC8L1, PLSCR1, PML, PMP22, PNPT1, PRKD2, PSMB8, PSMB9, PSME1, PSME2, RANBP3L, RASGRP3, RBCK1, RBFOX3, RBM43, RIGI, RNF213, RNF31, RSAD2, SAMD9, SAMHD1, SERPING1, SHFL, SHISA5, SLC15A3, SLC25A28, SLC6A14, SLCO4C1, SLFN12, SOCS1, SP100, STAT1, STAT2, TAFA1, TAP1, TAP2, TAPBP, TDRD7, TLR3, TMEM140, TMEM229A, TMEM62, TNFSF10, TRIM14, TRIM21, TRIM22, TRIM25, TRIM5, TRIM56, UBA7, UBD, UBE2L6, UNC93B1, USP18, XAF1, ZC3HAV1, ZNF107, ZNF487, ZNFX1

Column: ao0c01865_si_002.xlsx-Table_S1-Unnamed_32
Caption: ao0c01865_si_002.xlsx
Genes (163): ABCA13, ABHD11, ABI1, AGR3, ALDH1L2, ANK3, AP4E1, AR, ARHGEF39, AZGP1, BACE2, BHLHA15, BRCA2, BUB1, CA2, CACNA2D1, CADM1, CAND2, CCDC171, CCDC198, CCL11, CCL8, CCR1, CCR5, CD38, CDPF1, CFAP68, CHGB, CHRM3, CNKSR3, COL6A6, CXCL10, CXCL11, CYP7B1, DEFB114, DEUP1, DHX58, DPPA4, EGFR, EGR2, EHD4, EPB41L2, EPSTI1, ERICH3, ETV7, FAM149A, FAR2, FBXO22, FOXP2, GABRB2, GARS1, GART, GCNT2, GLB1L3, GNB4, GPM6A, GPRC5B, GUCY1A2, HAL, HAVCR1, HERC5, HERC6, HK2, HM13, HNF4G, IFI27, IFI35, IFI44, IFI44L, IFIH1, IFIT1, IFIT2, IFIT3, IFNG, IL1RN, ISG15, ITIH4, KCNJ15, KIN, LAMP3, LAP3, LPAR3, LTA, MGAT4C, MIPOL1, MPZL3, MTFR2, MTHFD2, MX1, MX2, NETO1, NEXN, NFE2, NFYC, NMU, NT5C3A, NUDC, OAS1, OAS2, OAS3, OASL, ODF2L, P2RX5, PALM2AKAP2, PALMD, PCDHGB7, PCGF2, PGAP1, PHLDA3, PLPPR1, PLSCR1, PMEPA1, PML, PNPT1, POLR2A, PON1, PPM1K, QKI, RASGRP3, RAVER2, RBM46, RBPMS, RGL3, RGS12, RGS13, RIGI, RIN2, RNF152, RNF180, RPS6KA6, RSAD2, RTP4, SAMD9L, SAP30L, SGIP1, SLC15A3, SLC25A21, SLC27A2, SLC38A5, SNAP25, SPAG6, SPATS2L, SPIN3, SPTLC2, ST8SIA4, STAT2, STOM, TFB2M, TMEM140, TNFRSF9, TNFSF10, TNFSF13B, TSPYL6, TTC21A, TYMP, UNC5C, USP18, WARS1, XRCC4, YKT6, ZNF658, ZNF814, ZNRF1

Column: ao0c01865_si_002.xlsx-Table_S1-Unnamed_33
Caption: ao0c01865_si_002.xlsx
Genes (173): ACE2, ANKRD22, ANTXR2, APOBEC3F, APOBEC3G, APOL1, APOL2, APOL3, APOL6, ATRIP, B3GNT7, B4GALNT2, BATF2, BBC3, BCL2L13, BEST3, BMP4, BTN3A1, BTN3A3, C1orf141, C3AR1, CACNB4, CARD16, CASP1, CASP10, CASP7, CBR3, CD274, CENPT, CLEC7A, CLTRN, CMPK2, CXCL10, CXCL11, CYP2J2, DDX60, DHX58, DTX3L, EGR1, EPSTI1, ETV7, FAM90A1, FBXO6, FER1L6, FRMPD1, GBP1, GBP4, GBP5, GIMAP2, GMPR, HDX, HELZ2, HERC5, HERC6, HSH2D, HSPG2, IFI16, IFI35, IFI44, IFI44L, IFI6, IFIH1, IFIT1, IFIT2, IFIT3, IFIT5, IFITM1, IFITM2, IFITM3, IFNK, IL15RA, IL22RA1, IRF1, IRF2, IRF7, ISG15, KBTBD8, KCNB2, KIAA0040, LAMP3, LAP3, LGALS9, LHFPL2, LMO2, MAK, MALT1, MASTL, MMP13, MX1, MX2, NCOA7, NLRC5, NMI, NT5C3A, OAS1, OAS2, OAS3, OASL, OGFR, PARP14, PARP9, PLAAT2, PLAAT4, PLEKHA4, PLSCR1, PML, PNPT1, PPARGC1A, PPIF, PPM1K, PRDM8, PRKD2, PROX1, PSMB8, RASGRP3, RBM11, RBM43, RIGI, RNF122, RSAD2, RTP4, RUNX2, SAMD9, SAMD9L, SAMHD1, SECTM1, SHFL, SIDT1, SLC13A5, SLC15A3, SLC25A28, SLC25A36, SLC28A3, SLFN5, SP100, SP110, SP140L, STARD5, STAT1, STAT2, SYNPO2, TAGAP, TAP1, TCF4, TDRD7, TENT5A, TENT5C, THEMIS2, TLR3, TMEM140, TMEM229B, TNFSF10, TRANK1, TRIM14, TRIM21, TRIM22, TRIM25, TRIM38, TRIM5, TRPM6, UBA7, UBE2L6, USP18, WFDC5, XAF1, ZBP1, ZC3HAV1, ZCCHC2, ZFP42, ZHX2, ZNF107, ZNF608, ZNFX1

Column: ao0c01865_si_002.xlsx-Table_S1-Unnamed_34
Caption: ao0c01865_si_002.xlsx
Genes (19): DDX60, HERC6, IFI44, IFIT1, IFIT2, IFIT3, IRF7, ISG15, LGALS13, MX2, OAS3, OASL, RSAD2, SLFN12L, STAT1, STAT2, UBE2L6, USP18, ZBP1

Column: ao0c01865_si_002.xlsx-Table_S1-Unnamed_35
Caption: ao0c01865_si_002.xlsx
Genes (180): ADAM10, ADAR, APOBEC3G, APOL3, ASCL1, ATF3, ATXN7, AURKB, BEST4, BST2, C19orf12, C4BPB, C6orf62, CASD1, CATSPER3, CCDC47, CCL5, CD28, CD40, CDC50B, CHAMP1, CHD7, CIRSR, CMPK2, CNTN4, COQ2, COQ7, COX8C, CP, CST3, CTAGE9, CTSF, CXCL10, CXCL11, CXCL9, DCX, DYNC1H1, DYNLT2, EFCAB11, EFCAB13, ELL, ERBB3, ERICH1, ESCO2, ETV3, FASTKD5, FNDC3B, FZR1, GABRB1, GBP1, GBP4, H1-0, H2AC13, HEMGN, HERC6, HES4, HLA-A, HLA-C, HLA-E, HSPB9, HTR2A, IFI27, IFI35, IFIH1, IFIT1, IFITM1, IL22, ING5, INO80, INO80D, IRX3, ISG15, JAK2, KALRN, KLF3, KNL1, KRTAP3-3, KYNU, L3MBTL4, LAP3, LATS1, LGALS3BP, LMO2, LRRD1, LUM, LY6E, MAFK, MAGEF1, MAP2, MMP10, MOB2, MRPL27, MRPS18C, MT1E, MT1F, MT1G, MT1H, MYB, MYD88, NDN, NF1, NFKB2, NPEPPS, NSL1, OAS3, OR51B6, P2RY8, PABIR3, PARP12, PARP4, PATE2, PATZ1, PENK, PGS1, PIP4K2C, PITPNB, PMAIP1, PNPT1, PSEN1, PSMA4, PSMB9, PTGDR, PTGS2, RASGRP3, RCAN1, RGS12, RNF114, RNF17, RNF19B, SAMD9L, SENP2, SERPINB9, SF1, SLC15A3, SLC25A31, SLC2A3, SLC35B2, SMAD3, SNX6, SPRYD3, ST18, STAT1, SYNPO2, SYNRG, TAP2, TBCC, TCEANC, TDRD7, TEAD1, TENM1, TENT5A, TEX26, TLX1, TMEM217, TMEM232, TMEM67, TNNC2, TRIM21, TRPC3, UBE2E1, UBE2V2, UMPS, USP4, USP42, WDR26, XCR1, YDJC, ZCCHC14, ZCCHC2, ZFP42, ZFYVE27, ZNF263, ZNF274, ZNF275, ZNF461, ZNF578, ZNF592, ZNF831, ZNF880, ZNFX1

Column: ao0c01865_si_002.xlsx-Table_S2-Unnamed_3
Caption: ao0c01865_si_002.xlsx
Genes (391): AACS, AATF, ABCC4, ABCD1, ABCF2, ACBD3, ACSL3, ACSL4, ADAR, AKAP8L, AKR1B10, AKR1C3, ALYREF, ANP32E, ANXA2, APEX1, APH1A, APIP, APOE, APOH, ARFRP1, ARID3A, ARL2, ASNS, ATAD2, ATG9A, ATOX1, ATP1B3, ATP6V1C1, BAG2, BAIAP2L1, BANF1, BAZ2A, BCAT1, BCAT2, BOLA2, BPNT2, BRIX1, BROX, BUD31, BZW2, C11orf58, C19orf53, C1orf35, C8orf33, CACYBP, CAD, CANT1, CAP2, CAPG, CAPRIN1, CBX3, CBX4, CBX8, CCDC86, CD2BP2, CD46, CD93, CDC73, CDH13, CFH, CHCHD2, CHD1L, CHI3L1, CHKA, CHLSN, CKAP4, CLGN, CMC1, CMSS1, COA7, COL15A1, COL4A1, CPD, CRELD2, CRTAP, CSNK2B, DAP3, DARS2, DCTPP1, DDX21, DDX24, DDX39A, DDX47, DDX5, DLGAP4, DNAJC2, DNAJC9, DPP4, DUT, EBNA1BP2, ENAH, EPPK1, EPS8L3, ERICH5, ESF1, F10, F2, FABP5, FADS2, FAM3C, FAM50A, FBL, FBLN1, FEN1, FN1, FTSJ3, FUS, G6PD, GBA1, GBP2, GDAP1, GDPD1, GGH, GGPS1, GLRX, GMPS, GNL2, GNL3, GOLM1, GOLPH3, GOLPH3L, GORAB, GPATCH4, GPC3, GRN, GRWD1, GTPBP4, H1-5, HARS2, HAT1, HKDC1, HLTF, HMGB3, HMGN1, HNRNPA1, HNRNPDL, HNRNPLL, HNRNPU, HNRNPUL1, HS2ST1, HSP90AB1, HSPA14, HSPA1B, HSPA4, HSPH1, IGF2BP1, IGF2BP2, IGF2BP3, IKBIP, IPO9, IRF2BP1, IRF2BP2, ITGA2, ITGA6, JMJD6, JPT1, KDELR1, KIF4A, KIN, KPNA2, LAMA4, LAMB1, LGALS3, LIG1, LIG3, LOC102724594, LRRC1, MAD2L1, MAGED1, MAGED2, MANF, MAP2, MCAM, MCM2, MCM3, MCM4, MCM5, MCM6, MCM7, MICU2, MKI67, MORF4L2, MRPL12, MRPL24, MRPL40, MRPL41, MRPL48, MRPL51, MRPL53, MRPS18A, MRPS21, MRTO4, MSH2, MSH6, MSI1, MSTO1, MTHFD1L, NAP1L1, NARS1, NASP, NAT10, NCAPG, NCBP1, NDRG1, NDUFAF4, NELFE, NEU1, NGDN, NID1, NIFK, NIP7, NOL10, NOL7, NOM1, NOP14, NOP2, NPC1, NPM1, NPM3, NT5DC2, NUCLEOLIN, NUDCD1, NUDT1, NUP153, P4HA2, PAF1, PAK1IP1, PARP1, PCNA, PEA15, PES1, PHC2, PHF6, PHYHIPL, PIGR, PLIN2, PLOD2, PLVAP, PM20D2, PMF1, PODXL, POLE3, POLR1E, POSTN, PPAN, PPIG, PPM1G, PRC1, PRCC, PRKDC, PRMT3, PRPF6, PSME3, PSPH, PTCD1, PTMA, PUF60, PUS1, PUS7, PYCR1, PYCR2, RAD1, RARRES2, RBBP4, RBBP7, RBM28, RBM3, RBMX, RCC2, RCN2, RECQL, REXO4, RFC1, RFC2, RFC3, RFC4, RFC5, RHEB, RIOX2, RNMT, ROBO1, RPF2, RPP40, RPS6KA3, RRM1, RRM2, RRP1, RRP12, RRP15, RRP9, RRS1, RSL1D1, RTF2, RUVBL1, S100A10, SAAL1, SAE1, SCAMP3, SDC2, SDC4, SDF2, SERF2, SERPINH1, SFN, SHC1, SLC12A7, SLC12A9, SLC1A4, SLC35A2, SLC35B2, SMARCA1, SMC2, SMC4, SMN2, SOAT1, SPARC, SPATS2, SQSTM1, SRFBP1, SRP14, SRP9, SRPK1, SRSF9, SSBP1, SSRP1, STIP1, STK39, STMN1, STXBP6, SUB1, SUPT16H, TACC1, TARBP1, TAX1BP1, TBCD, TBCE, TCOF1, TFPI, TFRC, THBS1, THBS2, THEM4, THOC1, THOC2, THOC5, THY1, TIMM50, TIMM9, TM9SF2, TM9SF4, TMA7, TMEM106B, TMEM165, TMEM201, TMEM70, TOMM34, TOMM5, TOP1, TOP2A, TP53BP2, TP53I3, TPD52, TRIM24, TRIM28, TRMT6, TRMT61A, TSFM, TUBB8, TXN, TXNRD1, U2AF2, UBA2, UBAP2L, UBE2Q1, UTP25, VCAN, VIL1, VNN1, VRK1, VWA1, WDR12, WDR4, XPO5, XRCC1, XTBD1, YWHAQ, ZCCHC3, ZNF622, ZNF706, ZNRD2

Column: ao0c01865_si_002.xlsx-Table_S2-Unnamed_4
Caption: ao0c01865_si_002.xlsx
Genes (335): AACS, AATF, ABCC4, ABCD1, ABCF2, ACBD3, ACSL3, ACSL4, ADAR, AKAP8L, AKR1B10, AKR1C3, ALYREF, ANP32E, ANXA2, APEX1, APIP, APOE, APOH, ARID3A, ARL2, ASNS, ATAD2, ATG9A, ATOX1, ATP1B3, ATP6V1C1, BAG2, BAIAP2L1, BANF1, BAZ2A, BOLA2, BPNT2, BRIX1, BROX, BUD31, BZW2, C19orf53, C8orf33, CACYBP, CAD, CAP2, CAPG, CAPRIN1, CBX3, CBX4, CBX8, CCDC86, CD2BP2, CD46, CDC73, CHCHD2, CHD1L, CHKA, CHLSN, CKAP4, CLGN, CMC1, CMSS1, COA7, CPD, CRELD2, CRTAP, CSNK2B, DAP3, DARS2, DCTPP1, DDX21, DDX24, DDX39A, DDX47, DDX5, DLGAP4, DNAJC2, DNAJC9, DUT, EBNA1BP2, ENAH, EPPK1, EPS8L3, ESF1, F2, FABP5, FADS2, FAM3C, FAM50A, FBL, FBLN1, FEN1, FN1, FTSJ3, FUS, G6PD, GDAP1, GGH, GGPS1, GLRX, GMPS, GNL2, GNL3, GOLPH3, GOLPH3L, GPATCH4, GPC3, GRN, GRWD1, GTPBP4, H1-5, HARS2, HAT1, HKDC1, HLTF, HMGB3, HMGN1, HNRNPA1, HNRNPDL, HNRNPLL, HNRNPU, HNRNPUL1, HS2ST1, HSP90AB1, HSPA14, HSPA1B, HSPA4, HSPH1, IGF2BP1, IGF2BP2, IGF2BP3, IKBIP, IPO9, IRF2BP1, IRF2BP2, ITGA2, ITGA6, JMJD6, JPT1, KIF4A, KIN, KPNA2, LAMB1, LGALS3, LIG1, LIG3, LRRC1, MAD2L1, MAGED1, MAGED2, MANF, MCM2, MCM3, MCM4, MCM5, MCM6, MCM7, MICU2, MKI67, MORF4L2, MRPL12, MRPL24, MRPL40, MRPL41, MRPL48, MRPL51, MRPL53, MRPS18A, MRPS21, MRTO4, MSH2, MSH6, MSI1, MSTO1, MTHFD1L, NAP1L1, NARS1, NASP, NAT10, NCAPG, NCBP1, NDRG1, NDUFAF4, NELFE, NEU1, NGDN, NID1, NIFK, NIP7, NOL10, NOL7, NOM1, NOP14, NOP2, NPC1, NPM1, NPM3, NT5DC2, NUCLEOLIN, NUDCD1, NUDT1, NUP153, P4HA2, PAF1, PAK1IP1, PARP1, PCNA, PEA15, PES1, PHC2, PHF6, PHYHIPL, PLIN2, PLOD2, PM20D2, PMF1, POLE3, POLR1E, PPAN, PPIG, PPM1G, PRC1, PRKDC, PRMT3, PRPF6, PSME3, PSPH, PTCD1, PTMA, PUF60, PUS1, PUS7, PYCR1, PYCR2, RBBP4, RBBP7, RBM28, RBM3, RBMX, RCC2, RCN2, RECQL, REXO4, RFC1, RFC2, RFC3, RFC4, RFC5, RIOX2, RNMT, ROBO1, RPF2, RPS6KA3, RRM1, RRM2, RRP1, RRP12, RRP15, RRP9, RRS1, RSL1D1, RUVBL1, SAAL1, SAE1, SCAMP3, SDC2, SDC4, SDF2, SERF2, SERPINH1, SFN, SHC1, SLC12A7, SLC1A4, SLC35B2, SMARCA1, SMC2, SMC4, SOAT1, SPATS2, SQSTM1, SRFBP1, SRP14, SRP9, SRPK1, SRSF9, SSBP1, SSRP1, STIP1, STK39, STMN1, STXBP6, SUB1, SUPT16H, TACC1, TARBP1, TAX1BP1, TBCD, TBCE, TCOF1, TFPI, TFRC, THOC1, THOC2, THOC5, TIMM50, TIMM9, TM9SF2, TM9SF4, TMA7, TMEM106B, TMEM165, TOMM34, TOMM5, TOP1, TOP2A, TPD52, TRIM24, TRIM28, TRMT6, TRMT61A, TSFM, TUBB8, TXN, TXNRD1, U2AF2, UBA2, UBAP2L, VIL1, VRK1, WDR12, WDR4, XPO5, XRCC1, YWHAQ, ZCCHC3, ZNF622, ZNF706

Column: ao0c01865_si_002.xlsx-Table_S2-Unnamed_5
Caption: ao0c01865_si_002.xlsx
Genes (1328): A1CF, AAAS, AARS1, ABCB10, ABCE1, ABCF1, ABCF2, ABHD10, ABHD14B, ABLIM1, ACAA1, ACAA2, ACACA, ACAD9, ACLY, ACOT1, ACOX1, ACOX2, ACSS1, ACSS2, ADD3, ADH5, ADH6, ADI1, AFG3L2, AGFG2, AGMAT, AGPAT5, AHNAK, AHR, AHSA1, AIMP1, AIMP2, AIP, AK2, AK3, AK4, AKAP8, AKR1B10, AKR1C2, AKR1C3, ALB, ALDH16A1, ALDH1A2, ALDH1B1, ALDH1L1, ALDH5A1, ALDH9A1, ALYREF, ANAPC7, ANKHD1, ANKRD28, ANKRD54, ANP32A, ANP32B, ANPEP, ANXA2, AP1S2, APEH, APEX1, API5, APOB, APOH, APPL2, APRT, AQR, ARAP1, ARF5, ARF6, ARFGAP1, ARFGEF2, ARHGAP1, ARHGAP17, ARHGAP26, ARHGDIA, ARHGEF1, ARHGEF10L, ARHGEF40, ARID3A, ARIH2, ARL2, ARMCX3, ARPC3, ARSL, ASCC3, ASF1A, ASH2L, ASMTL, ASNS, ATAD2, ATG2A, ATG3, ATL2, ATOX1, ATP1B3, ATP5F1E, ATRX, ATXN10, ATXN2, ATXN2L, ATXN3, BANF1, BCAM, BCAS2, BCLAF1, BECN1, BET1, BET1L, BIRC6, BLVRA, BMS1, BPHL, BPNT1, BRAT1, BRD4, BUB3, BUD31, BYSL, C11orf98, C2orf72, C9orf78, CACYBP, CAD, CALD1, CAMK1, CANX, CAPG, CASP3, CAVIN2, CBR1, CBX3, CBX8, CCAR1, CCDC12, CCDC124, CCDC137, CCDC22, CCDC43, CCDC6, CCNT1, CCNYL1, CD2BP2, CD46, CDC42, CDC5L, CDC73, CDK12, CDK6, CDKN2AIP, CDV3, CDYL, CELF1, CENPF, CES2, CETN2, CFAP20, CFL1, CHAMP1, CHCHD3, CHCHD6, CHD1L, CHD4, CHDH, CHKA, CHMP2B, CHORDC1, CHTOP, CIAO1, CIAPIN1, CIRBP, CKAP5, CLASP1, CLASP2, CLCN7, CLIC1, CLIP1, CLNS1A, CLPX, CLUH, CLYBL, CMAS, CMSS1, CMTR1, CNBP, CNDP2, CNN2, CNNM3, CNP, COA3, COA4, COA7, COASY, COG1, COMMD9, COMTD1, COPG2, COPZ1, COQ9, CORO1A, CORO1B, COX5A, COX5B, COX6B1, COX6C, COX7A2, COX7A2L, COXFA4, CPNE1, CPPED1, CPSF1, CPSF3, CPSF6, CPSF7, CPT1A, CPVL, CRAT, CRIP1, CRNKL1, CRYL1, CSE1L, CSK, CSNK2A1, CSNK2A2, CSNK2B, CST3, CSTF1, CSTF2T, CTCF, CTNNBL1, CTNND1, CTSZ, CTTN, CUL1, CWF19L1, CYFIP1, CYP2S1, CYRIB, D2HGDH, DARS2, DAXX, DBI, DBN1, DCAF13, DCP1A, DDA1, DDAH1, DDAH2, DDB1, DDI2, DDX18, DDX21, DDX27, DDX39B, DDX41, DDX47, DDX50, DDX51, DDX52, DDX54, DDX6, DECR2, DERA, DHCR24, DHFR, DHODH, DHRS11, DHRS2, DHX15, DHX16, DHX30, DHX38, DHX8, DIABLO, DIDO1, DIS3, DKC1, DLAT, DLD, DLST, DNAJA3, DNAJC2, DNAJC7, DNAJC8, DNAJC9, DNASE2, DNM1L, DNMT1, DNTTIP2, DPH5, DPM1, DPYSL2, DRG1, DRG2, DUS1L, DUSP3, DUT, DYNC1LI1, ECHDC1, ECHDC3, ECI1, ECI2, EDC4, EDF1, EEF1B2, EEF1D, EEF1E1, EEF1G, EEF2K, EEFSEC, EFTUD2, EHBP1, EHD1, EHHADH, EIF1B, EIF2A, EIF2B2, EIF2B3, EIF2S1, EIF2S3, EIF3B, EIF3I, EIF3J, EIF4A1, EIF4B, EIF4E, EIF4EBP1, EIF4G1, EIF4G2, EIF5, EIF5B, EIF6, ELAC2, ELAVL1, ELMOD2, ELOB, ELOC, EML4, ENDOD1, ENSA, ENTPD5, ENY2, EPB41L2, EPB41L5, EPRS1, EPS15L1, ERAL1, ERBB2, ERBB3, ERC1, ERCC2, ERH, ESD, ESF1, ESRP2, ETFA, ETFB, ETHE1, EXOSC1, EXOSC10, EXOSC2, EXOSC3, EXOSC5, EXOSC6, EXOSC7, EXOSC8, FADS2, FAHD1, FAM120A, FASN, FASTKD4, FBL, FBXO22, FDFT1, FDPS, FDX1, FECH, FEN1, FERMT2, FGFR4, FH, FIP1L1, FKBP3, FKBP4, FLNB, FMC1, FMO5, FN3K, FUBP1, FUBP3, FUS, FXN, G3BP1, G3BP2, GAMT, GANAB, GAPVD1, GART, GAS2, GATAD2A, GCHFR, GCKR, GCLM, GEMIN4, GEMIN5, GFER, GFM1, GFPT1, GGA1, GGA2, GGCT, GGPS1, GLDC, GLE1, GLG1, GLOD4, GLRX5, GLUL, GLYR1, GMDS, GMFB, GMPPA, GMPPB, GNAI2, GNE, GNL3, GNPDA1, GOLGA1, GOLGA2, GOLGA4, GON7, GOPC, GPAT4, GPD1, GPT2, GRHPR, GRSF1, GSPT1, GSR, GSTO1, GSTT1, GTF2E1, GTF2E2, GTF2I, GTF3C3, GTF3C5, GTPBP10, GTPBP4, GYG1, H1-0, H1-10, H1-2, H1-4, H1-5, HAAO, HACL2, HADH, HADHA, HAGH, HARS1, HARS2, HAT1, HAX1, HBS1L, HDAC1, HDAC2, HDDC2, HEATR1, HEATR5B, HELZ, HGH1, HIBADH, HIBCH, HINT2, HK2, HLTF, HMBS, HMGA1, HMGB1, HMGB2, HMGCS1, HMGN1, HMGN4, HMOX2, HNMT, HNRNPA0, HNRNPA2B1, HNRNPA3, HNRNPC, HNRNPF, HNRNPH1, HNRNPK, HNRNPL, HNRNPM, HNRNPR, HNRNPU, HNRNPUL1, HNRNPUL2, HOOK3, HPD, HPF1, HS1BP3, HSD17B12, HSD17B8, HSDL2, HSP90AA1, HSP90AB1, HSPA1B, HSPA6, HSPA9, HSPBP1, HSPD1, HSPE1, HSPH1, HTATSF1, HTRA2, HUWE1, IAH1, IARS1, IARS2, IBA57, IDH1, IDH3G, IGF2BP2, IGF2BP3, ILF2, ILF3, IMPA2, INTS11, INTS13, IPO5, IQSEC1, ISCU, ISOC1, ISOC2, IST1, ISY1, ITCH, ITIH2, ITPKC, ITPR2, IVD, IWS1, KARS1, KDM1A, KGD4, KHDRBS1, KHK, KHSRP, KIF5B, KNTC1, KPNA3, KPNA4, KPNB1, KRAS, KTI12, KTN1, KYAT3, KYNU, LACTB, LACTB2, LAGE3, LAMTOR2, LANCL1, LARP4, LARS2, LBR, LDHA, LEO1, LGALS8, LGMN, LIG1, LIG3, LMNA, LMNB2, LMO7, LPP, LRP1, LRPPRC, LRRFIP2, LSM12, LSM4, LSM7, LTA4H, LUC7L3, LYAR, LYPLA1, MACROD1, MACROH2A1, MAD2L1, MANF, MAP4, MAP4K3, MAP4K4, MAPK14, MAPK3, MAPRE1, MBD3, MCEE, MCM2, MCM3, MCM4, MCM5, MCM6, MCM7, MCMBP, MCRIP1, MDC1, MEAF6, MED1, MERTK, MESD, METAP1, MFAP1, MLH1, MMAB, MOCOS, MOGS, MORF4L2, MPG, MPHOSPH10, MPHOSPH8, MPST, MPZL1, MRE11, MRI1, MRPL1, MRPL10, MRPL11, MRPL12, MRPL15, MRPL18, MRPL19, MRPL24, MRPL28, MRPL3, MRPL38, MRPL39, MRPL40, MRPL41, MRPL43, MRPL44, MRPL45, MRPL47, MRPL48, MRPL49, MRPL55, MRPL58, MRPS14, MRPS15, MRPS17, MRPS18A, MRPS18B, MRPS2, MRPS21, MRPS22, MRPS23, MRPS25, MRPS26, MRPS27, MRPS28, MRPS30, MRPS33, MRPS34, MRPS35, MRPS5, MRPS6, MRPS9, MRRF, MRTFB, MSH2, MSH6, MT-CO2, MTAP, MTCH2, MTDH, MTG1, MTHFD1, MTHFD1L, MTIF2, MTPN, MVK, MYBBP1A, MYCBP, MYO18A, NAA10, NAA16, NAA35, NAA50, NANS, NARS1, NASP, NAT10, NCAPG, NCBP1, NCBP3, NDRG2, NDRG3, NDUFB1, NDUFB10, NDUFB5, NDUFS1, NDUFS3, NDUFS7, NEDD4L, NEK9, NELFA, NELFCD, NELFE, NFATC2IP, NFKB1, NFXL1, NHERF2, NHLRC2, NIT2, NKIRAS2, NKRF, NLE1, NMD3, NME3, NMNAT1, NMT1, NOA1, NOB1, NOC4L, NOL10, NOL11, NOL6, NOL7, NOLC1, NOM1, NOP10, NOP16, NOP2, NOP56, NOP58, NOS1AP, NPEPPS, NPM3, NQO2, NT5DC1, NTHL1, NTMT1, NUB1, NUBP1, NUCLEOLIN, NUDC, NUDCD2, NUDCD3, NUDT1, NUDT19, NUDT2, NUDT21, NUDT8, NUDT9, NUMA1, NUMB, NUP153, NUP35, NUP62, NUP85, NUP93, NXF1, NXN, OARD1, OCIAD1, OCLN, OGDH, OGFR, OPLAH, OSBP, OTUD4, PA2G4, PACSIN3, PAH, PAICS, PAK2, PALMD, PAPOLA, PAPSS1, PARG, PARN, PBRM1, PCBP1, PCBP2, PCK2, PCM1, PCNA, PCNP, PCYOX1, PCYT1A, PCYT2, PDAP1, PDCD11, PDE12, PDHA1, PDHB, PDIA3, PDK1, PDPK1, PDS5A, PDS5B, PDXDC1, PDXP, PDZK1, PFAS, PFKP, PGM1, PGP, PGRMC2, PHB1, PHB2, PHF5A, PHGDH, PHRF1, PHYHIPL, PICALM, PIK3C2B, PIN1, PIN4, PIP4P1, PIPOX, PIR, PLA2G12B, PLAA, PLCG1, PLEKHA7, PLIN2, PLK1, PLPBP, PM20D2, PMM2, PMPCB, PNISR, PNN, PNPLA2, PNPT1, POGLUT1, POLD1, POLDIP2, POLR2B, POLR2I, POLR3E, POP7, POR, PPA2, PPAT, PPFIBP2, PPIB, PPID, PPIG, PPIH, PPIL1, PPIL4, PPOX, PPP1CA, PPP1R10, PPP3CA, PPP4C, PPP4R1, PPP4R2, PPP4R3B, PPP6R2, PPP6R3, PRDX5, PRKAA1, PRKAR2A, PRKCD, PRKCI, PRKD2, PRKDC, PRKRA, PRMT1, PRMT3, PRP4K, PRPF19, PRPF3, PRPF38A, PRPF38B, PRPF40A, PRPF8, PRPS1, PRPSAP1, PRRC2C, PSAT1, PSIP1, PSME3, PSME3IP1, PSME4, PSPH, PTBP1, PTCD1, PTCD3, PTGES2, PTGR1, PTGR3, PTK2, PTK2B, PTMS, PTP4A1, PTPMT1, PTPN2, PUDP, PUF60, PUM3, PURA, PUS1, PUS10, PUS7, PYCARD, PYCR1, PYGL, PYM1, QNG1, QPRT, QRICH1, QTRT2, RAB10, RAB14, RAB1A, RAB1B, RAB3GAP1, RABEPK, RABGAP1, RAC1, RACK1, RAD21, RAD50, RAE1, RALA, RALB, RALY, RANGAP1, RAVER1, RBBP4, RBBP6, RBBP7, RBM10, RBM12, RBM14, RBM19, RBM25, RBM26, RBM28, RBM6, RBM8A, RBMX, RCC1, RCC1L, RCC2, RCL1, REEP6, RELA, REPIN1, REXO4, RFC1, RFC3, RFC4, RFC5, RHOB, RHOT2, RIC8A, RIF1, RING1, RNASEH2A, RNF114, RNMT, RNPS1, ROCK2, RPA1, RPF2, RPL10, RPL10A, RPL11, RPL13, RPL13A, RPL17, RPL19, RPL23, RPL23A, RPL24, RPL26, RPL28, RPL29, RPL31, RPL34, RPL35, RPL36A, RPL37, RPL38, RPL4, RPL5, RPL6, RPL7, RPL8, RPL9, RPRD1B, RPS10, RPS11, RPS13, RPS15, RPS17, RPS2, RPS20, RPS25, RPS26, RPS27L, RPS29, RPS3A, RPS4X, RPS5, RPS6, RPS6KA1, RPS6KA3, RPS8, RPUSD3, RRP15, RRP1B, RRP9, RRS1, RSL1D1, RTKN, RUVBL1, RUVBL2, SAAL1, SAFB, SAMM50, SAP18, SARDH, SART1, SART3, SBDS, SCYL2, SDAD1, SDE2, SEC13, SEC23B, SEC24D, SEH1L, SELENBP1, SEPTIN10, SEPTIN6, SEPTIN7, SERBP1, SF1, SF3B1, SF3B2, SF3B3, SF3B5, SFN, SFPQ, SGTA, SH3BP1, SH3GL1, SHMT2, SHPK, SIL1, SIN3A, SIRT3, SIRT5, SLC16A1, SLC1A5, SLC22A3, SLC25A10, SLC25A12, SLC25A13, SLC25A15, SLC29A1, SLC2A1, SLC2A3, SLC33A1, SLC38A2, SLC39A14, SLC3A2, SLC4A1AP, SLC5A6, SLC7A2, SLIRP, SLTM, SMARCA1, SMARCC1, SMARCD2, SMC1A, SMC2, SMC3, SMC4, SMC5, SMC6, SMCHD1, SMIM20, SMYD5, SNAP23, SND1, SNRNP200, SNRNP70, SNRPA, SNRPA1, SNTB1, SNW1, SNX1, SNX4, SOD2, SON, SORBS1, SORD, SP3, SPIN1, SPR, SPTBN1, SPTLC1, SPTLC3, SQLE, SRBD1, SRC, SRCAP, SRP14, SRP68, SRPK2, SRRT, SRSF1, SRSF11, SRSF3, SRSF4, SRSF6, SRSF7, SSB, SSH3, SSRP1, ST6GAL1, STAG1, STAMBP, STAT5B, STAU1, STIP1, STK4, STOML2, STRAP, STUB1, STX17, SUCLA2, SUCLG1, SUCLG2, SUGT1, SULT2A1, SUPT16H, SUPT6H, SURF6, SWAP70, SYMPK, SYVN1, TACC2, TAF1, TAF15, TAF5, TAF7, TAGLN, TARDBP, TBC1D10B, TBC1D24, TBC1D5, TBC1D9B, TBCB, TBL2, TCEA1, TCERG1, TCOF1, TERF2IP, TEX264, TFAM, TFB1M, TFPI, THEM6, THOC1, THOC2, THOC3, THOC5, THRAP3, THUMPD1, THYN1, TIMCC, TIMM10, TIMM10B, TIMM13, TIMM44, TIMM8A, TIMM9, TIPRL, TJP1, TJP2, TKFC, TKT, TLN1, TMA7, TMEM109, TMEM214, TMSB10, TNS3, TOMM34, TOMM7, TOP1, TOP2A, TOP2B, TP53RK, TPD52L2, TPM1, TPM3, TPP2, TPR, TRA2A, TRAP1, TRAPPC3, TRIM24, TRIM25, TRIM28, TRIM56, TRIR, TRMT112, TRMT1L, TRNT1, TRRAP, TSEN34, TSFM, TSN, TSNAX, TSPAN14, TTC27, TTI1, TUBA4A, TUBG1, TUBGCP3, TUFM, TWF2, TXLNG, TXN, TXNRD1, TXNRD2, TYMP, U2AF2, U2SURP, UAP1L1, UBA2, UBA5, UBA6, UBE2K, UBE2O, UBE2V2, UBE2Z, UBE3A, UBFD1, UBQLN4, UBR7, UBTF, UBXN4, UGDH, UIMC1, UMPS, UNC119B, UNC45A, UPF1, UQCC2, UQCRC1, UQCRC2, URB1, USO1, USP10, USP14, USP19, USP28, USP39, USP47, USP48, USP5, USP7, UTP14A, UTP18, UTP20, UTP3, UTP6, VAMP8, VAPB, VAT1, VCL, VCP, VCPIP1, VPS13C, VPS25, VPS4A, VTA1, VWA8, WAPL, WARS1, WBP11, WDR43, WDR46, WDR5, WDR75, WNK1, WTAP, XPC, XPO1, XPO5, XRCC1, XYLB, YAP1, YARS1, YBX1, YES1, YLPM1, YWHAB, YWHAE, YWHAG, YY1, ZC3H11A, ZC3H14, ZC3H15, ZC3H18, ZC3H4, ZC3HC1, ZCCHC3, ZDHHC5, ZFR, ZFYVE19, ZMAT2, ZMYM3, ZNF207, ZNF326, ZNF638, ZRANB2, ZW10

Column: ao0c01865_si_002.xlsx-Table_S2-Unnamed_6
Caption: ao0c01865_si_002.xlsx
Genes (150): ABCF2, AKR1B10, AKR1C3, ALYREF, ANXA2, APEX1, APOH, ARID3A, ARL2, ASNS, ATAD2, ATOX1, ATP1B3, BANF1, BUD31, CACYBP, CAD, CAPG, CBX3, CBX8, CD2BP2, CD46, CDC73, CHD1L, CHKA, CMSS1, COA7, CSNK2B, DARS2, DDX21, DDX47, DNAJC2, DNAJC9, DUT, ESF1, FADS2, FBL, FEN1, FUS, GGPS1, GNL3, GTPBP4, H1-5, HARS2, HAT1, HLTF, HMGN1, HNRNPU, HNRNPUL1, HSP90AB1, HSPA1B, HSPH1, IGF2BP2, IGF2BP3, LIG1, LIG3, MAD2L1, MANF, MCM2, MCM3, MCM4, MCM5, MCM6, MCM7, MORF4L2, MRPL12, MRPL24, MRPL40, MRPL41, MRPL48, MRPS18A, MRPS21, MSH2, MSH6, MTHFD1L, NARS1, NASP, NAT10, NCAPG, NCBP1, NELFE, NOL10, NOL7, NOM1, NOP2, NPM3, NUCLEOLIN, NUDT1, NUP153, PCNA, PHYHIPL, PLIN2, PM20D2, PPIG, PRKDC, PRMT3, PSME3, PSPH, PTCD1, PUF60, PUS1, PUS7, PYCR1, RBBP4, RBBP7, RBM28, RBMX, RCC2, REXO4, RFC1, RFC3, RFC4, RFC5, RNMT, RPF2, RPS6KA3, RRP15, RRP9, RRS1, RSL1D1, RUVBL1, SAAL1, SFN, SMARCA1, SMC2, SMC4, SRP14, SSRP1, STIP1, SUPT16H, TCOF1, TFPI, THOC1, THOC2, THOC5, TIMM9, TMA7, TOMM34, TOP1, TOP2A, TRIM24, TRIM28, TSFM, TXN, TXNRD1, U2AF2, UBA2, XPO5, XRCC1, ZCCHC3

Column: ao0c01865_si_002.xlsx-Table_S2-Unnamed_7
Caption: ao0c01865_si_002.xlsx
Genes (286): AARS1, ACADS, ACO1, ACOT1, ACOT7, ACTN1, AGK, AHCY, AIFM1, AK3, AK4, ALDH16A1, ALDH1A1, ALDH3A2, ALDH5A1, ANXA2, ANXA4, AP1B1, APEH, ATOX1, ATP1A1, ATP1B1, ATP1B3, ATP5IF1, ATP6V1C1, ATP6V1E1, B4GAT1, BABAM2, BAIAP2, BCCIP, BCL2L1, CAPN1, CAPRIN1, CAT, CDC23, CDC34, CDK5RAP3, CFL2, CHMP2B, CHUK, CLIP1, CNDP2, COLGALT1, COPS2, COQ8A, CORO1C, COX5B, COX7A2, COX7A2L, COXFA4, CPNE1, CPNE3, CPT2, CSTB, DBN1, DCXR, DKC1, DLD, DNAJB6, DNAJC11, DNAJC8, DPY30, DTYMK, EDF1, EEFSEC, EFTUD2, EIF3F, EIF3I, ELMO2, EMD, ENO1, ENO2, EPHX1, ERH, ETFB, FAM50A, FBXO22, FGB, FIS1, FLII, FLNA, FLNB, FMC1, FN1, FSCN1, FTL, FUS, FXR1, GALM, GAPVD1, GGH, GGT1, GLMN, GLO1, GLOD4, GMDS, GOT2, GPI, GSR, H3-3A, HCCS, HDAC1, HIBCH, HMOX1, HNRNPC, HNRNPR, HPD, HPRT1, HSD17B12, HSD17B4, HSPA14, IDE, IGF2BP1, IGF2R, IMPA2, ISOC1, KIF21A, KPNB1, LANCL1, LBR, LDHA, LGALS3, LRWD1, LSM14A, LTA4H, MAT2A, MBOAT7, MCM4, MCM7, MDH1, MDH2, ME2, MED1, MRPL1, MRPL12, MRPL18, MRPL24, MRPL28, MTPN, MTX2, MYG1, NASP, NDUFA7, NDUFA9, NDUFB7, NDUFC2, NDUFS5, NDUFS7, NEU1, NFS1, NLE1, NLN, NME2, NPTN, NSUN6, NUCKS1, NUDC, OLA1, PAICS, PCMT1, PDXK, PEBP1, PEPD, PEX14, PFDN1, PHGDH, PI4K2A, PICALM, PIPOX, PKP4, PNP, POLR2A, POLR2D, POLR3A, PPIB, PPME1, PPP1CA, PPP1CB, PPP4R1, PRPS1, PSMA2, PSMA4, PSMA5, PSMB5, PSMD11, PSPC1, PTGR1, QPRT, RABGGTA, RAC1, RAP1B, RCOR1, RDH14, RDX, RECQL, REPIN1, REXO2, RHOT2, RING1, RNF113A, RPL12, RPL13A, RPL15, RPL21, RPL23A, RPL26L1, RPL29, RPL4, RPL6, RPL7A, RPL9, RPS13, RPS8, RPS9, RPSA, RRP15, RTF1, S100A6, SAAL1, SACM1L, SAMM50, SCYL2, SEC11A, SEC24B, SEC24C, SEC61B, SEC62, SERPINA1, SERPINB6, SF3B6, SHMT2, SLC25A10, SLC30A7, SLC3A2, SNRPD1, SNU13, SPAG7, SPATS2L, SRA1, SRC, SRP9, SRRM1, SSBP1, ST13, STK26, SUCLG1, SUGT1, SULT1A4, SURF4, SYNRG, SYVN1, TALDO1, TARDBP, TBK1, TCOF1, TIMCC, TIMM44, TIMM9, TJAP1, TKT, TMED10, TMED4, TPP1, TRABD, TTC38, TXNRD1, UBE2N, UBXN1, UGDH, UQCRC1, UQCRC2, USP8, UTRN, VAT1, VCP, VDAC1, VDAC2, VDAC3, VSNL1, VTA1, WDR33, YIPF5, YTHDC1, YY1, ZMAT2, ZNF638

Column: ao0c01865_si_002.xlsx-Table_S2-Unnamed_8
Caption: ao0c01865_si_002.xlsx
Genes (198): A1CF, AARS1, ACAA2, ACOT1, ADH5, AK3, AKR1C2, ALDH1L1, ALDH5A1, ANXA2, APRT, AQR, ARF5, ARHGAP17, ASNS, ATL2, ATOX1, ATP1B3, CAD, CBR1, CCNT1, CDC5L, CDV3, CES2, CKAP5, CLASP1, CLUH, CLYBL, CMSS1, CNBP, COA4, COASY, COX5B, COX6C, CPNE1, CPSF7, CRIP1, CSE1L, CST3, CTSZ, CYP2S1, DARS2, DDAH2, DDX18, DDX21, DDX41, DHFR, DHRS2, DKC1, DNAJA3, DNAJC2, DNAJC7, DNTTIP2, DUT, ECHDC3, EDF1, EEF1E1, EEF1G, EIF3J, EIF4A1, EIF4E, EXOSC2, FASN, FEN1, FERMT2, FH, FN3K, GANAB, GEMIN5, GFPT1, GLUL, GPD1, GPT2, GSPT1, H1-5, HADH, HIBCH, HMBS, HMGA1, HMGB1, HMGB2, HMOX2, HNMT, HNRNPF, HNRNPR, HS1BP3, HSD17B12, HSDL2, HSP90AA1, HSPA9, IDH1, IGF2BP2, IGF2BP3, IST1, KARS1, KPNA3, KPNB1, LAGE3, LARP4, LARS2, MAP4K4, MAPK3, MCM2, MCM3, MCM4, MCM5, MCM6, MCM7, METAP1, MOGS, MPG, MPST, MRPL15, MRPL47, MRPS17, MRPS9, MT-CO2, MTAP, MTHFD1, MTHFD1L, MVK, NAA50, NANS, NARS1, NASP, NEK9, NFATC2IP, NME3, NOP2, NUBP1, PCBP1, PCM1, PCNA, PCNP, PDHB, PDS5A, PDXP, PFAS, PGM1, PGP, PHGDH, PIPOX, PMM2, PPP4R3B, PRKDC, PSME3, PSME4, PTCD1, PTCD3, PTGR1, PYCARD, PYCR1, RALY, RBBP4, RBBP7, RCL1, RFC1, RHOT2, RNMT, ROCK2, RPS6KA3, RSL1D1, SEPTIN6, SF3B5, SLC1A5, SLC22A3, SLC29A1, SLC2A1, SLC4A1AP, SLIRP, SMC2, SMC3, SRSF11, SRSF6, STK4, STOML2, STRAP, STUB1, SUCLA2, TAF15, TCEA1, TFB1M, TFPI, THUMPD1, TIMCC, TJP2, TKFC, TLN1, TMEM214, TOP2A, TSNAX, TUFM, UBE3A, UGDH, USP7, VPS4A, YARS1, YWHAE

Column: ao0c01865_si_002.xlsx-Table_S2-Unnamed_9
Caption: ao0c01865_si_002.xlsx
Genes (38): ANXA2, ASNS, ATOX1, ATP1B3, CAD, CMSS1, DARS2, DDX21, DNAJC2, DUT, FEN1, H1-5, IGF2BP2, IGF2BP3, MCM2, MCM3, MCM4, MCM5, MCM6, MCM7, MTHFD1L, NARS1, NASP, NOP2, PCNA, PRKDC, PSME3, PTCD1, PYCR1, RBBP4, RBBP7, RFC1, RNMT, RPS6KA3, RSL1D1, SMC2, TFPI, TOP2A
